Paper: PMC8801192
Gene lists read by software from the paper's tables and supplementary files (Rummagene). Names were converted to human gene symbols, whatever the organism studied; row order is not kept.

Column: 12874_2022_Article_1523.nxml--Name
Caption: The adoption of generic or stigmatizing keywords to identify the novel coronavirus 20**1**  Top generic and stigmatizing COVID-19 monikers. The third column shows the weekly relative RSV peaks in January—February—March 2020 (period 1). The last column shows the percentage ratios between the absolute peak of each keyword and the peak of the keyword with the highest absolute peakK1K2K3K4K5K6K7K8K9K10K11K12K13K14
Genes (8): KRT1 KRT10 KRT14 KRT3 KRT4 KRT5 KRT7 KRT9
